Source: Rummagene, which extracts columns of genes from supplementary tables. Genes are given as human symbols even where the study used another organism, and not in the table's order.

Genes (9): CCDC141 FKBP7 PDE11A PJVK PLEKHA3 PRKRA RBM45 TNKS TTN
Column: 44161_2025_656_MOESM4_ESM.xlsx-PLINK_LVMi_-_Mapped_Genes-Unnamed_1; 44161_2025_656_MOESM4_ESM.xlsx-PLINK_LVM_-_Mapped_Genes-Unnamed_1

Genes (10): CCDC141 FKBP7 FNDC3A PDE11A PJVK PLEKHA3 PRKRA RBM45 TNKS TTN
Column: 44161_2025_656_MOESM4_ESM.xlsx-PLINK_LVMi_-_Mapped_Genes-Unnamed_8; 44161_2025_656_MOESM4_ESM.xlsx-PLINK_LVM_-_Mapped_Genes-Unnamed_8

Genes (7): CCDC141 FKBP7 PJVK PLEKHA3 PRKRA SIL1 TTN
Column: 44161_2025_656_MOESM4_ESM.xlsx-BOLT-LMM_LVMi_-_Mapped_Genes-Unnamed_1

Genes (8): CCDC141 FKBP7 FNDC3A PJVK PLEKHA3 PRKRA SIL1 TTN
Column: 44161_2025_656_MOESM4_ESM.xlsx-BOLT-LMM_LVMi_-_Mapped_Genes-Unnamed_8

Genes (20): B3GALT1 CCDC141 CWC27 EBF4 EDDM3A EIF3E EMC2 FKBP7 IDH3B NOP56 PIBF1 PJVK PLEKHA3 PRKRA PTPRG RNF180 RSPO2 SIL1 SPOCK1 TTN
Column: 44161_2025_656_MOESM4_ESM.xlsx-BOLT-LMM_LVM_-_Mapped_Genes-Unnamed_1

Genes (21): B3GALT1 CCDC141 CWC27 EBF4 EDDM3A EIF3E EMC2 FKBP7 FNDC3A IDH3B NOP56 PIBF1 PJVK PLEKHA3 PRKRA PTPRG RNF180 RSPO2 SIL1 SPOCK1 TTN
Column: 44161_2025_656_MOESM4_ESM.xlsx-BOLT-LMM_LVM_-_Mapped_Genes-Unnamed_8

Genes (104): ADAMTS16 ADAMTSL3 AMPD3 ARL17B ATP13A1 BACH1 C20orf203 CAMK2G CASQ2 CATSPERT CCDC141 CDKN1A CELF1 CELSR1 CEP126 CFAP52 CHCHD1 COBL CWC27 DDB2 DEFB134 DEFB135 DST EBF4 FBXL17 FBXW11 FKBP7 FPR2 GFM2 GMIP GPR139 GRIK1 HLA-C HMCN1 IGF1R IRAG1 KCTD5 KIRREL3 LHFPL6 LINC02210-CRHR1 LOC400499 LPAR6 LRP1B LSP1 MADD MAP3K7CL MICB MTCH2 MUSK MYBPC3 MYRIP NCAM2 NCKAP5 NDST2 NDUFS3 NR1H3 NUDT3 ODAD4 OTOGL OTUD7B PACC1 PDZRN3 PIK3C2B PJVK PLEKHA3 PLEKHM1 PLPP3 POFUT4 PPP2R5A PRKAA2 PRKRA PSMC3 PSORS1C1 PTK2 PTPRG PWWP2A QTGAL RAPSN RB1 RB1CC1 RCBTB2 RGS7BP RNF152 RNF180 RPS10-NUDT3 SEC24C SEPTIN9 SLC39A13 SP100 SP4 SPDEF SPI1 SPOCK1 SPTAN1 STX8 SYNPO2L TNNT3 TRPC6 TTC1 TTN UNC5C VPS53 WNT3 ZNF501
Column: 44161_2025_656_MOESM5_ESM.xlsx-GWAS-filtered_SNVs-Unnamed_4; 44161_2025_656_MOESM19_ESM.xlsx-ED_Fig_2a-2b-Loci

Genes (7): CCDC141 IGF1R LSP1 PLEKHA3 PRKRA TNNT3 TTN
Column: 44161_2025_656_MOESM7_ESM.xlsx-Functional_annotation_results-posMap_gene

Genes (6): CCDC141 FKBP7 IGF1R MFHAS1 PLEKHA3 TNNT3
Column: 44161_2025_656_MOESM7_ESM.xlsx-Functional_annotation_results-eQTL_target_gene

Genes (19): CCDC141 CLDN23 ECHDC1 FKBP7 IGF1R LSP1 LYSMD4 MFHAS1 PDE11A PJVK PLEKHA3 PRKRA RBM45 RNF146 RSPO3 SYNM TNKS TNNT3 TTN
Column: 44161_2025_656_MOESM7_ESM.xlsx-Genes-ensg_version_83_38; 44161_2025_656_MOESM15_ESM.xlsx-Fig_4b-Gene_expression_log2_TPM_1

Genes (20): CCDC141 CLDN23 ECHDC1 FKBP7 IGF1R LSP1 LYSMD4 MFHAS1 PDE11A PJVK PLEKHA3 PRKRA PRR33 RBM45 RNF146 RSPO3 SYNM TNKS TNNT3 TTN
Column: 44161_2025_656_MOESM7_ESM.xlsx-Genes-symbol; 44161_2025_656_MOESM7_ESM.xlsx-Genes-HGNC-approved; 44161_2025_656_MOESM7_ESM.xlsx-Genes-HGNC_ID; 44161_2025_656_MOESM14_ESM.xlsx-Fig_3a_Circle9-Gene_symbol; 44161_2025_656_MOESM15_ESM.xlsx-Fig_4a-Gene_symbol

Genes (8): CCDC141 IGF1R MFHAS1 PLEKHA3 PRKRA SYNM TNKS TTN
Column: 44161_2025_656_MOESM9_ESM.xlsx-GO_pathway_coassociation-Unnamed_2; 44161_2025_656_MOESM15_ESM.xlsx-Fig_4c-GeneA

Genes (9): CCDC141 IGF1R MFHAS1 PDE11A PLEKHA3 PRKRA RBM45 TNKS TTN
Column: 44161_2025_656_MOESM9_ESM.xlsx-GO_pathway_coassociation-Unnamed_3; 44161_2025_656_MOESM15_ESM.xlsx-Fig_4c-GeneB

Genes (10): CCDC141 CLDN23 ECHDC1 FKBP7 PRKRA RBM45 RNF146 RSPO3 TNNT3 TTN
Column: 44161_2025_656_MOESM10_ESM.xlsx-TF_coassociation-Unnamed_2

Genes (7): CCDC141 ECHDC1 MFHAS1 PLEKHA3 SYNM TNNT3 TTN
Column: 44161_2025_656_MOESM10_ESM.xlsx-TF_coassociation-Unnamed_3

Genes (9): HSF2 MITF MYBL1 MYOG NFKB1 RBM20 SMAD4 SMC3 TAL1
Column: 44161_2025_656_MOESM10_ESM.xlsx-TF_coassociation-Unnamed_6

Genes (14): CCDC141 CLDN23 ECHDC1 FKBP7 IGF1R LYSMD4 MFHAS1 PLEKHA3 RNF146 RSPO3 SYNM TNKS TNNT3 TTN
Column: 44161_2025_656_MOESM14_ESM.xlsx-Fig_3a_Circle1-Associated_epistasis_or_eQTL_HiC_target_genes

Genes (18): CCDC141 CLDN23 ECHDC1 FKBP7 IGF1R LSP1 MFHAS1 PDE11A PJVK PLEKHA3 PRKRA RBM45 RNF146 RSPO3 SYNM TNKS TNNT3 TTN
Column: 44161_2025_656_MOESM15_ESM.xlsx-Fig_4e-GeneA

Genes (18): CCDC141 CLDN23 ECHDC1 FKBP7 IGF1R LSP1 LYSMD4 MFHAS1 PJVK PLEKHA3 PRKRA RBM45 RNF146 RSPO3 SYNM TNKS TNNT3 TTN
Column: 44161_2025_656_MOESM15_ESM.xlsx-Fig_4e-GeneB

Genes (13): CCDC141 ECHDC1 FKBP7 IGF1R LSP1 LYSMD4 MFHAS1 PDE11A PLEKHA3 RNF146 RSPO3 SYNM TNNT3
Column: 44161_2025_656_MOESM16_ESM.xlsx-Fig_5b-GeneA; 44161_2025_656_MOESM16_ESM.xlsx-Fig_5c-GeneA; 44161_2025_656_MOESM16_ESM.xlsx-Fig_5d-GeneA

Genes (13): ECHDC1 FKBP7 IGF1R LSP1 LYSMD4 MFHAS1 PDE11A PLEKHA3 RNF146 RSPO3 SYNM TNNT3 TTN
Column: 44161_2025_656_MOESM16_ESM.xlsx-Fig_5b-GeneB; 44161_2025_656_MOESM16_ESM.xlsx-Fig_5c-GeneB; 44161_2025_656_MOESM16_ESM.xlsx-Fig_5d-GeneB

Genes (14): CCDC141 ECHDC1 FKBP7 IGF1R LSP1 LYSMD4 MFHAS1 PDE11A PLEKHA3 RNF146 RSPO3 SYNM TNNT3 TTN
Column: 44161_2025_656_MOESM16_ESM.xlsx-Fig_5e-Gene

Paper: PMC12170338
